Paper: PMC11727205
Source: Rummagene, which extracts columns of genes from supplementary tables. Genes are given as human symbols even where the study used another organism, and not in the table's order.

Column: biomedicines-12-02893.nxml-Table_2-Protein
Genes (23): CD274 HGF CCL2 CCL19 TNFSF12 IL15 DCN CD40 TNFRSF12A CXCL9 PDGFB CD70 CA9 PGF PTN CXCL13 LAG3 LAMP3 CCL7 ADGRG1 KLRD1 CD4 TNF
